Source: Rummagene, which extracts columns of genes from supplementary tables. Genes are given as human symbols even where the study used another organism, and not in the table's order.

Genes (25): PARP1, HSP90AA1, APP, MAPK8, VCAM1, KDR, AKT1, BCL2, SRC, ESR1, GSK3B, EGFR, CASP3, RELA, PPARG, MMP2, IGF1R, HSP90AB1, ICAM1, STAT1, TNF, JUN, MMP9, HMOX1, PTGS2
Column: pharmaceuticals-18-00322.nxml-Table_1-Target_Name

Paper: PMC11944347
